Source: Rummagene, which extracts columns of genes from supplementary tables. Genes are given as human symbols even where the study used another organism, and not in the table's order.

Genes (20): AXIN1 EGFR SMARCA4 KLF4 PPP2R1A PDGFRA EZH2 APC MLH1 RB1 STK11 AKT1 MSH6 ATM RNF43 BRCA2 ATRX DNMT3A TP53 NOTCH2
Column: mmc18.xlsx-Supplementary_Table_9-Unnamed_2

Paper: PMC6198246
